Paper: PMC12806034
Gene lists read by software from the paper's tables and supplementary files (Rummagene). Names were converted to human gene symbols, whatever the organism studied; row order is not kept.

Column: IMO2-2-e70034-s001.xlsx-S6-Unnamed_7
Genes (1159): A2M, ABCA1, ABHD12, ABHD17C, ABI3, ABRACL, ABTB2, ACAA1, ACER2, ACOD1, ACSL1, ACSL4, ACTB, ACTG1, ACVRL1, ADAM19, ADAM8, ADAMTSL4, ADAP2, ADGRE5, ADGRG1, ADGRG3, ADGRL2, ADM, ADORA2A, AGTRAP, AHCY, AHNAK, AHR, AHSP, AIF1, AK2, AK3, AKR1A1, AKR7A2, ALAS1, ALAS2, ALCAM, ALDH1A1, ALDH2, ALDH9A1, ALOX5, ALOX5AP, ANG, ANGPTL4, ANKRD28, ANPEP, ANXA1, ANXA2, ANXA4, ANXA5, AOAH, AP1S2, AP2M1, AP2S1, APLF, APLP2, APP, AQP3, AQP9, AREG, ARG2, ARHGAP24, ARHGAP31, ARHGAP5, ARHGAP6, ARHGEF12, ARHGEF2, ARID3A, ARL4A, ARL6IP1, ARPC3, ARPC5, ARRDC4, ASAH1, ASCL2, ASF1B, ASGR1, ASPM, ASRGL1, ATAD2, ATF3, ATG3, ATOX1, ATP1A1, ATP1B1, ATP5IF1, ATP5MC1, ATP5MC3, ATP6AP2, ATP6V0C, ATP6V1A, ATP6V1C1, ATP9A, AURKB, AVIL, BACH1, BAG3, BANK1, BASP1, BATF, BAZ1A, BAZ2B, BCL11A, BCL2A1, BCL2L11, BCL3, BCL6, BEX1, BHLHE40, BHLHE41, BID, BLNK, BLVRA, BLVRB, BNIP3L, BST1, BTG2, BTG3, BTK, BUB1B, C19orf38, C1orf162, C1orf21, C1orf53, C1orf54, C2, C21orf91, C4BPB, C5AR1, C9orf72, CALD1, CAMK1, CAMK2N1, CAPG, CAPN2, CAPN3, CARD6, CASP1, CASP4, CAT, CAVIN2, CAVIN3, CBFA2T3, CBR3, CCDC34, CCDC88A, CCL18, CCL2, CCL23, CCL4, CCL5, CCL8, CCNA2, CCNB1, CCNG2, CCPG1, CCR1, CCR5, CCR7, CCRL2, CD14, CD164, CD19, CD1A, CD1D, CD2, CD22, CD24, CD244, CD28, CD2AP, CD300C, CD300E, CD300LF, CD302, CD33, CD34, CD36, CD4, CD40, CD40LG, CD44, CD48, CD55, CD58, CD59, CD6, CD63, CD68, CD72, CD79A, CD79B, CD82, CD83, CD86, CD8A, CD8B, CD9, CD93, CDA, CDADC1, CDC20, CDC42EP2, CDC45, CDCA3, CDCA5, CDCA7, CDK1, CDKN2C, CDKN2D, CDT1, CEBPD, CENPE, CENPF, CENPH, CENPM, CENPS, CENPU, CERT1, CFD, CFP, CGA, CHAF1A, CHI3L1, CHPT1, CHSY1, CIDEB, CIT, CKAP2, CKB, CKS1B, CKS2, CLEC12A, CLEC17A, CLEC1B, CLEC2B, CLEC4A, CLEC7A, CLIC2, CLIC3, CLIP1, CLSPN, CLU, CMC1, CMTM5, CMTM6, CNDP2, CNFN, CNPY3, COQ4, CORO1A, COX17, COXFA4L3, CPEB2, CPPED1, CPT1C, CR1, CREB5, CREG1, CRIM1, CRTAM, CRTAP, CRYBG1, CRYBG3, CSF2RA, CSF2RB, CSF3R, CSRP1, CST3, CST7, CSTB, CTLA4, CTNNA1, CTNND1, CTRC, CTSB, CTSC, CTSH, CTSS, CTSW, CTSZ, CX3CR1, CXCL10, CXCL14, CXCL16, CXCL2, CXCL8, CXCR3, CXXC5, CYBB, CYBRD1, CYP1B1, CYRIA, CYRIB, CYSTM1, CYTH4, DAAM1, DAPK1, DAPP1, DCTD, DDIT3, DDX39A, DERL3, DHFR, DLGAP5, DMTN, DMXL2, DNAJA1, DNASE2, DNMBP, DNMT1, DNPH1, DOCK5, DPP4, DPYSL2, DRAM1, DRAM2, DSE, DST, DTL, DUS2, DUSP1, DUSP2, DUSP4, DUSP5, DUSP6, DYNC1I1, DYNLL1, E2F1, EAF2, EEA1, EFHD2, EGFL7, EHD4, EIF4A1, EIF4EBP1, EMILIN2, ENHO, ENOPH1, ENTPD1, EOGT, EPAS1, EPB41L2, EPHX2, EPS8, EPS8L2, ETHE1, ETV3, ETV6, EVI2A, EVI2B, EZH2, F13A1, F2R, F5, FABP5, FAH, FAM111A, FAM111B, FAM181B, FAM185A, FBP1, FBXO5, FCER1A, FCER1G, FCGR2A, FCGR3A, FCGR3B, FCGRT, FCN1, FCRL3, FCRL5, FCRLA, FERMT3, FES, FGD2, FGD4, FGFBP2, FGFR1, FGL2, FGR, FHL1, FKBP15, FKBP1A, FLT3, FMNL2, FN1, FNDC3B, FOLR1, FOS, FRMD4B, FSCN1, FTL, FYB1, FZD4, FZD5, G0S2, GADD45B, GADD45G, GALK1, GALNT1, GAPDH, GAPT, GASK1B, GATA1, GATA3, GBP1, GCNT4, GDI2, GGH, GHSR, GIMAP4, GINM1, GLIPR1, GLUD1, GLUL, GM2A, GMFG, GMPR, GNAI2, GNG10, GNG11, GNLY, GNS, GOLGA4, GOLGB1, GP1BB, GPAT3, GPATCH8, GPBAR1, GPCPD1, GPD1L, GPR162, GPR183, GPR34, GRB2, GRK3, GRN, GSDMD, GSE1, GSPT2, GTSE1, GUCY1B1, GYG1, GYPA, GZMA, GZMB, GZMH, GZMK, GZMM, H1-3, H1-5, H2AC14, H2AC6, H2AZ1, HADHA, HADHB, HBA1, HBB, HBEGF, HBM, HCK, HELLS, HERC5, HERC6, HES1, HEXA, HEXB, HHEX, HIP1, HIPK3, HK3, HLA-DMA, HLA-DMB, HLA-DOA, HLA-DOB, HLA-DPA1, HLA-DQB1, HLA-DRA, HNMT, HOPX, HPSE, HSP90AA1, HSP90B1, HSPH1, HVCN1, ICAM1, ICAM2, ICAM3, ICOS, ICOSLG, ID2, IER2, IER3, IFI30, IFI44L, IFIT1, IFIT2, IFIT3, IFITM1, IGF1R, IGF2BP2, IGSF6, IGSF8, IKZF2, IL10, IL10RA, IL13RA1, IL17RA, IL18, IL18BP, IL18R1, IL1R2, IL2RB, IL32, IL4R, IL6ST, IL7R, INCENP, INMT, INSIG1, IQGAP1, IQSEC1, IRAK2, IRAK3, IRF1, IRF5, IRF7, IRS2, ITGA2, ITGA4, ITGAL, ITGAM, ITGB1, ITGB2, ITGB3, ITM2A, ITM2B, ITM2C, ITPK1, JAG1, JAK2, JAML, JCHAIN, JUN, JUNB, KCNE3, KCTD12, KDELR1, KDM1B, KIAA0930, KIF11, KIF15, KIF20B, KIF22, KIF23, KIF2C, KIF4A, KIT, KLF4, KLF6, KLF9, KLRB1, KLRC4, KLRD1, KLRF1, KLRG1, KLRK1, KMO, LACTB, LAG3, LAIR2, LAMP1, LAMP2, LAMP3, LAMTOR1, LAMTOR2, LAPTM4A, LAT2, LCK, LCN2, LDHA, LDHB, LEF1, LFNG, LGALS1, LGALS2, LGALS3, LGALS8, LGALS9, LGALSL, LGMN, LHFPL2, LIG1, LILRA2, LILRA5, LILRB3, LIMS3, LIPA, LITAF, LIX1, LMNA, LMNB1, LMO2, LMO4, LMTK2, LRP12, LRP8, LRPAP1, LRRC25, LRRK1, LRRK2, LST1, LTA4H, LTB, LTBP1, LTBR, LTF, LXN, LY96, LYAR, LYN, LYPLA1, LYST, LYZ, MACROH2A1, MAD2L1, MAFB, MAFF, MAP1B, MAP3K8, MAPK6, MAPKAPK3, MARCHF1, MARCHF2, MARCKS, MBNL3, MBOAT7, MCM2, MCM3, MCM4, MCM5, MCUB, MDK, MEF2A, MEF2C, MEFV, MEGF9, METRNL, METTL8, MFAP2, MGP, MIDN, MINDY1, MISP3, MKI67, MME, MMP25, MMP9, MND1, MPC2, MPEG1, MPHOSPH9, MPP1, MRC2, MRPS6, MS4A1, MS4A2, MS4A6A, MS4A7, MSMB, MT-CO1, MT-CO2, MT-CO3, MT-CYB, MT3, MTBP, MTCH1, MTCH2, MTCL1, MTHFD1, MVP, MX1, MX2, MXD1, MXD3, MYADM, MYC, MYD88, MYL4, MYL9, MYO1C, MYOF, MYOM1, MYOM2, MZB1, NAAA, NAGK, NAIP, NAMPT, NAPSA, NASP, NCAPD2, NCAPG, NCF1, NCF2, NCF4, NCOA4, NCOR2, NDUFS7, NDUFV2, NECAP2, NEK6, NFAM1, NFE2, NFE2L2, NFIL3, NFKBIA, NFKBID, NFKBIE, NFKBIZ, NIBAN1, NIBAN2, NIN, NKG7, NLRP3, NME1, NMUR1, NOCT, NOTCH2, NOTCH3, NPC2, NPL, NPY, NQO1, NR1H3, NR4A2, NR4A3, NRP1, NRP2, NT5DC2, NUCB2, NUF2, NUMB, OAF, OAS1, OAS2, OAZ1, ODC1, OGFRL1, OSCAR, OSM, OSTF1, P2RX1, P2RY14, P2RY6, PABPC1, PADI2, PADI4, PAK1, PAM, PARM1, PARP1, PARP14, PARVG, PCBD2, PCNA, PDE4B, PDLIM1, PDXK, PECAM1, PELI1, PFN1, PGD, PGK1, PGLS, PGLYRP1, PHACTR1, PHF11, PICALM, PIK3AP1, PIM1, PIMREG, PIR, PITPNA, PKIG, PLA2G7, PLAAT3, PLAC8, PLAU, PLAUR, PLCB2, PLCD1, PLD4, PLEK, PLEKHO1, PLK4, PLP2, PLXNC1, PMAIP1, PMEPA1, POLD1, POLR1G, POU2AF1, PPA1, PPP1R14B, PPP1R15A, PPP1R3B, PRAM1, PRCP, PRDM1, PRDX1, PRDX2, PRDX5, PRF1, PRMT2IP, PRNP, PROC, PRR13, PRRG4, PRSS23, PRSS55, PRXL2A, PSAP, PSMA6, PSTPIP2, PTAFR, PTH1R, PTPN6, PTPRE, PTPRJ, PTPRK, PTPRO, PTTG1, PYGL, PYY, QPCT, RAB10, RAB11FIP1, RAB20, RAB23, RAB32, RAB38, RAB3D, RAB3IL1, RAB7A, RAB8B, RAC1, RALB, RALGDS, RAMP1, RAMP2, RANBP1, RASSF2, RASSF4, RBM47, RBPJ, RCBTB2, RELT, RETN, RFC3, RGS1, RGS10, RGS18, RGS2, RHBDF2, RHEX, RHOB, RHOC, RHOQ, RILPL2, RIN3, RNASE6, RNASEK, RNF13, RNF144B, RNF149, RNF19A, RNF19B, ROGDI, RORA, RP2, RPA2, RPA3, RPS12, RPS6KA5, RRAS, RRBP1, RTN3, RUNX1, S100A1, S100A10, S100A11, S100A12, S100A4, S100A6, S100A8, S100A9, S100B, S100Z, S1PR5, SAMD3, SAMD9, SAMHD1, SAT1, SCAP, SCARB1, SCARB2, SCIMP, SCPEP1, SDC1, SDC2, SDCBP, SDS, SELENBP1, SELL, SELP, SEPTIN5, SERPINA1, SERPINB1, SERPINB10, SERPINB6, SERPINB8, SERPINF1, SERPING1, SGK1, SGK3, SGO1, SGO2, SGPP1, SH2B3, SH2D1A, SH3BP2, SH3BP5, SH3PXD2B, SHISA2, SHTN1, SIGLEC10, SIRPB1, SKAP2, SKIL, SLAMF7, SLAMF9, SLC15A3, SLC15A4, SLC16A3, SLC16A6, SLC1A5, SLC25A28, SLC25A38, SLC25A39, SLC25A5, SLC27A3, SLC2A6, SLC31A2, SLC35F6, SLC36A1, SLC39A14, SLC3A2, SLC44A1, SLC46A2, SLC46A3, SLC49A3, SLC4A4, SLC66A1, SLC6A4, SLC7A7, SLPI, SMAD3, SMC2, SMC4, SMC6, SMOX, SNAP23, SNX10, SNX2, SNX24, SNX3, SNX9, SOD1, SOD2, SORBS3, SOX4, SP140, SP3, SPACA3, SPC25, SPI1, SPINK4, SPINT2, SPON2, SQOR, SQSTM1, SRGN, SSR1, ST6GALNAC4, ST8SIA4, STAMBPL1, STAP1, STARD3, STAT1, STEAP4, STING1, STMN1, STRIP2, STX11, STX7, STXBP2, SULF1, SWAP70, SYK, SYNE2, SYS1, SYTL2, TACC3, TAGLN2, TALDO1, TAMALIN, TASL, TAX1BP3, TBC1D2B, TBX21, TCEAL2, TCEAL3, TCF19, TCF4, TCF7, TCF7L2, TCIRG1, TENT5A, TENT5C, TESC, TFEB, TFEC, TFRC, TGFB2, TGFBI, TGM3, THBD, THBS1, THEMIS2, THY1, TIAM1, TIMELESS, TIMP1, TIMP2, TIPARP, TKT, TLE2, TLR1, TLR2, TLR3, TLR4, TLR6, TLR8, TLR9, TMBIM1, TMBIM6, TMEM109, TMEM140, TMEM170B, TMEM176A, TMEM205, TMEM255B, TMEM40, TMEM59, TMEM87A, TMSB10, TMT1A, TNF, TNFAIP3, TNFRSF1A, TNFRSF1B, TNFRSF4, TNFSF10, TNFSF13B, TNFSF15, TNFSF8, TNIP1, TOP2A, TOX, TPM2, TPM4, TPP1, TPPP3, TPST1, TPX2, TRAF3, TRAF4, TRAT1, TREML1, TREX1, TRIM34, TSHZ2, TSPAN13, TSPAN2, TSPAN33, TSPO, TST, TTC22, TTC39B, TTLL7, TUBA1A, TUBA1B, TUBA4A, TUBA4B, TUBB, TUBB1, TUBB4B, TXN, TYROBP, UBD, UBE2C, UBTD2, UBXN8, UCP2, UGCG, UHRF1, UNC93B1, UPF3B, UQCRC1, USP1, USP18, VASH1, VAT1, VAV2, VCAN, VCL, VDAC1, VIM, VMA21, VMP1, VNN2, VPREB1, VPREB3, WASF3, WASHC2A, WDFY4, WFDC12, WLS, XAF1, XCL1, XCR1, XIRP2, XKR8, YBX3, YWHAG, ZBTB32, ZDHHC9, ZEB2, ZFHX3, ZFP36L1, ZMIZ1, ZNF318, ZNF367, ZNF385A, ZNF827, ZSWIM6

Column: IMO2-2-e70034-s001.xlsx-S7-Unnamed_7
Genes (693): ABRACL, ACADM, ACOT7, ACTB, ACTG1, ACTR2, ACTR3, ADAM19, ADGRE5, AHCY, AHSP, AK3, AKAP9, AKR1A1, AKR1B1, ALAS2, ALCAM, ANP32B, ANXA1, ANXA2, ANXA5, AOAH, AP1M1, AP2S1, AQP3, ARAP2, ARHGAP30, ARHGDIB, ARID4A, ARID5B, ARL6IP1, ARL6IP6, ARPC2, ARPC3, ARPC5, ARPC5L, ASF1B, ASNS, ASPM, ATAD2, ATG4C, ATOX1, ATP5F1A, ATP5F1B, ATP5F1D, ATP5IF1, ATP5MC1, ATP5MC3, ATP5MG, ATP5MJ, ATP5PB, ATP6V1D, AURKB, BACC1, BAG3, BATF, BAZ1A, BAZ1B, BCAS4, BLVRB, BNIP3L, BRCA1, BTG2, BUB1B, BUB3, CACYBP, CALM1, CALM3, CALR, CAMK2N1, CAP1, CAPG, CAPN2, CAPZA1, CARD19, CARHSP1, CARNMT1, CAT, CAVIN3, CBX1, CBX3, CCDC146, CCDC34, CCL18, CCL5, CCNA2, CCNB1, CCR4, CCR5, CCR7, CD28, CD4, CD40LG, CD59, CD6, CD63, CD69, CD8A, CD8B, CD9, CDC20, CDC25B, CDC45, CDCA3, CDCA5, CDK1, CDK2AP2, CDK4, CDKN2C, CDT1, CEBPD, CENPE, CENPF, CENPH, CENPM, CENPQ, CENPS, CENPU, CFAP298, CFD, CGA, CHAF1A, CHD4, CHSY1, CIT, CKAP2, CKS1B, CKS2, CLEC2B, CLINT1, CLSPN, CMTM6, CMTM7, CNN2, CORO1A, COX17, COX5A, COX5B, COX6B1, COX7A2, COX8A, COXFA4, COXFA4L3, CPNE1, CPPED1, CRAT, CREM, CRIM1, CRTAM, CRYBG1, CSRP1, CST3, CST7, CTLA4, CTR9, CTRC, CTSH, CTSW, CXCR4, CXCR6, CYB561D2, CYRIA, CYRIB, DAD1, DAPL1, DAPP1, DBF4, DBI, DCPS, DDX39A, DEK, DHFR, DHRS3, DHRS7, DIABLO, DLGAP5, DMTN, DNAJB11, DNMT1, DOCK5, DTL, DUSP1, DUSP2, DYNLL1, DYNLRB1, E2F1, EIF1AX, EIF3I, EIF3J, EIF3L, EIF4A1, EIF4EBP1, EIF5A, EIF5B, EIPR1, ELOVL1, EMB, EML4, EMP3, EOGT, EPRS1, ERH, ERP29, ESYT1, ETFA, ETHE1, EXOC1, EZH2, EZR, F2R, FAAP24, FAM185A, FAS, FBXO5, FCER1A, FCER1G, FDPS, FERMT3, FEZ2, FGL2, FKBP5, FOS, FOXN2, FOXP1, FOXP3, FRMD4B, FYB1, GABARAPL2, GADD45B, GAPDH, GARS1, GATA3, GBP1, GBP4, GCC2, GCHFR, GCNT4, GDI2, GM2A, GMNN, GNAI2, GNB2, GNG10, GNLY, GOLGA4, GOLGB1, GOLIM4, GON7, GPATCH11, GPN3, GPR183, GRB2, GSPT2, GTSE1, GYG1, GYPA, GZMA, GZMH, GZMM, H1-3, H1-5, H2AC14, H2AC6, H2AZ1, H2AZ2, H2BC15, HADHA, HAT1, HAUS1, HAUS4, HBA1, HBB, HBM, HCLS1, HDAC2, HDGF, HELLS, HES1, HINT1, HIVEP2, HLA-DMA, HLA-DRA, HLTF, HMGA1, HMMR, HNRNPA2B1, HNRNPA3, HNRNPU, HOPX, HPRT1, HPSE, HSD17B12, HSDL2, HSP90AA1, HSP90B1, HSPA4, HSPD1, HVCN1, ICAM3, ICOS, ID2, IDH2, IDI1, IFI30, IKZF2, IL2RB, IL2RG, IL4R, IL6R, IL6ST, IL7R, IL9R, ILF2, INCENP, INMT, IRF1, ISCA1, ITGA4, ITGB1, ITGB2, ITM2A, ITM2C, JAML, JPT1, JUN, JUNB, KDM1B, KIF11, KIF15, KIF20B, KIF22, KIF23, KIF4A, KLF6, KLRG1, KLRK1, KPNB1, LAG3, LAMTOR2, LAT2, LCN2, LCP1, LDHA, LEF1, LGALS1, LGMN, LIG1, LITAF, LIX1, LMNA, LMNB1, LMO4, LONRF1, LPXN, LSM5, LSM6, LTBP1, LXN, LY9, LYAR, LYST, MACF1, MAD2L1, MAGOHB, MAN2A1, MAP2K2, MARCHF2, MATK, MBNL3, MCM2, MCM3, MCM4, MCM5, MCUB, MDH2, METRNL, METTL8, MGST3, MICOS10, MICOS13, MISP3, MKI67, MMP25, MND1, MPHOSPH9, MRPL13, MSN, MT-CO1, MT-CO2, MT-CO3, MT-CYB, MT-ND2, MT-ND5, MT-ND6, MT3, MTA2, MTBP, MTCH2, MTFR2, MTHFD1, MXD3, MYB, MYCBP2, MYH9, MYL4, MYL9, MYOM1, NAA38, NAPSA, NASP, NCAPD2, NCAPG, NCAPH2, NCOA4, NDUFA1, NDUFA10, NDUFA13, NDUFB11, NDUFB2, NDUFB8, NDUFC1, NDUFS2, NDUFS4, NDUFS7, NDUFV1, NDUFV2, NFKBIA, NHERF1, NIBAN1, NICOL1, NKG7, NME1, NMUR1, NNT, NOLC1, NPY, NR4A2, NRM, NT5C, NUCKS1, NUDC, NUF2, NUTF2, ODF2, OSTC, OSTF1, OXCT1, PARP1, PARP2, PCBD2, PCNA, PDE4B, PDE4D, PDHB, PFDN4, PFDN6, PFN1, PGK1, PIK3AP1, PIM1, PLAAT3, PLAC8, PLGRKT, PLK4, PLP2, PLXND1, PMAIP1, POLA2, POLD1, POLD2, POLR2G, PPA1, PPIAL4A, PPIL1, PPIL4, PPM1G, PPP1CA, PPP1R15A, PRDM1, PRDX1, PRDX2, PRDX3, PRDX6, PRF1, PRIM2, PRXL2A, PSMA3, PSMA4, PSMA7, PSMB1, PSMB4, PSMB6, PSMB7, PSMD2, PSMD8, PSME2, PTGER4, PTPMT1, PTPRCAP, PTTG1, R3HDM4, RAC2, RAD21, RAD51AP1, RAN, RANBP1, RBBP7, RBMX, RDX, REEP4, RFC2, RFC3, RFC4, RGS1, RGS2, RHEX, RHNO1, RHOC, RIDA, RILPL2, RMI2, RNASEH2B, RNF19A, RORA, RPA1, RPA2, RPA3, RPS12, RPS27L, RRM1, RTN3, S100A1, S100A10, S100A11, S100A4, S100A6, S100B, SAMD9, SAMHD1, SARNP, SARS1, SAT1, SATB1, SDF2L1, SEC11C, SEC61B, SEC61G, SELL, SEM1, SEPTIN11, SERPINI1, SF3A3, SGK1, SGO1, SGO2, SH2D1A, SIT1, SKIL, SLAMF7, SLC25A39, SLC25A5, SLC29A1, SLC4A4, SLK, SMAP1, SMARCB1, SMC1A, SMC2, SMC3, SMC4, SMC6, SMPD1, SMS, SNRPA, SNRPC, SNRPD1, SNRPD3, SNRPE, SNRPF, SNRPG, SNX10, SNX5, SOX4, SP140, SPC25, SPCS2, SPINK4, SPN, SQOR, SRGN, SRRT, SRSF3, SSRP1, ST6GALNAC2, ST6GALNAC4, ST8SIA4, STAMBPL1, STING1, STMN1, STOML2, SUPT16H, SYNE1, SYNE2, SYTL2, SYTL3, TACC3, TAF12, TAGAP, TAGLN2, TALDO1, TCF19, TENT5C, TES, TESC, TFDP2, TIMELESS, TIMP1, TIPARP, TIPIN, TKT, TMCO1, TMEM160, TMEM258, TMPO, TMSB10, TMX1, TNFAIP3, TNFAIP8, TNFRSF1B, TNFRSF4, TONSL, TOP2A, TOPBP1, TOPORS, TOX, TP53, TP53I13, TP53INP1, TPI1, TPM3, TPM4, TPR, TPX2, TRAT1, TSHZ2, TSPO, TST, TTC39C, TUBA1B, TUBA4A, TUBA4B, TUBB, TUBB4B, TUBG1, TXN, TXNIP, TXNRD1, TYROBP, UBD, UBE2A, UBE2C, UBL5, UCHL5, UCP2, UHRF1, UNG, UPF3B, UQCC2, UQCR10, UQCRC1, UQCRQ, USP1, VCL, VCP, VDAC1, VIM, VMP1, VRK1, WDHD1, WDR76, WDR83OS, YBX1, YBX3, YWHAB, YWHAH, YWHAZ, ZBTB20, ZBTB32, ZC3H12D, ZEB2, ZFP36L1, ZNF292, ZNF367

Column: IMO2-2-e70034-s001.xlsx-S8-Unnamed_7
Genes (565): A2M, ABCB10, ABHD15, ABI3, ABLIM1, ACTG1, ADAM8, ADGRE5, ADGRG5, ADORA2A, AGGF1, AHI1, AIF1, AK3, AKAP11, AKAP9, AKR7A2, ALAS2, ALCAM, ALDH18A1, ALDH2, ALOX5AP, ANKRD12, ANKRD37, ANPEP, ANXA1, ANXA2, AOAH, APP, APPL2, AQP3, ARAP2, AREG, ARHGAP27, ARHGDIB, ARL6IP1, ARL6IP5, ARPC5L, ARRDC3, ARRDC4, ATF3, ATP5IF1, ATP5MC1, ATRX, B4GALT1, BACH1, BANK1, BCL11A, BCL2L11, BID, BLNK, BNIP3L, BOD1L1, BTG2, C12orf57, C1orf162, C1orf21, C1orf54, C2, C21orf91, C5AR1, CALD1, CALR, CANX, CAPG, CASP1, CBFA2T3, CBX4, CCAR1, CCDC186, CCDC6, CCDC66, CCL18, CCL23, CCL8, CCR7, CD14, CD1A, CD1D, CD2, CD24, CD247, CD27, CD2AP, CD300C, CD36, CD3D, CD3E, CD4, CD40, CD5, CD59, CD69, CD79A, CD8A, CD8B, CD9, CD93, CDA, CDCA7L, CDIP1, CDK2AP2, CEBPD, CFD, CFP, CHD4, CHI3L1, CHST7, CKB, CKS1B, CKS2, CLEC12A, CLEC2D, CLIC2, CLU, CNN2, COXFA4L3, CPPED1, CST3, CST7, CSTB, CTSC, CTSH, CTSK, CTSS, CTSW, CWC27, CXCL16, CXCL2, CXCL8, CXCR4, CXXC5, CYBB, CYFIP2, DAPL1, DBI, DDT, DDX21, DERL3, DNAJA1, DNMBP, DNMT1, DOCK5, DPP4, DSE, DUSP1, DUSP2, DUSP5, DYNLT3, EEIG1, EIF3J, EIF5B, EMILIN2, EMP3, ENHO, EPAS1, EPB41, EPB41L2, EPHX2, EPS8, EPS8L2, ERN1, ETS1, ETV3, F2R, FADS3, FAM111A, FAM111B, FAM181B, FAM43A, FBL, FBP1, FCER1A, FCER1G, FCGR2A, FCN1, FCRLA, FDPS, FGD2, FGFR1, FHL1, FKBP11, FLT3, FMNL2, FN1, FOS, FOXO1, FXN, FYB1, FZD4, G0S2, GADD45B, GAPT, GATA3, GBP1, GCC2, GLUD1, GLUL, GM2A, GNG11, GNG2, GNLY, GOLGA4, GOLGB1, GOLIM4, GOLM1, GPATCH4, GPATCH8, GPCPD1, GPR155, GPR162, GPR174, GPR34, GSPT2, GTF2H3, GTF2I, GUCY1B1, GYG1, H1-3, HBA1, HBB, HBM, HDLBP, HELB, HELLS, HES1, HES6, HHEX, HIP1, HK3, HLA-DMA, HLA-DMB, HLA-DOA, HLA-DOB, HLA-DRA, HMGA1, HMGCR, HMGCS1, HNMT, HNRNPA3, HNRNPU, HOPX, HSH2D, HSP90AA1, HSP90AB1, HSP90B1, HSPD1, HSPE1, ICAM1, ICOSLG, IDI1, IER3, IFI30, IFIT1, IFIT2, IFIT3, IFITM1, IGSF8, IKZF5, IL18, IL1R2, IL27RA, IL7R, INPP5F, INSIG1, IRF1, ITGA4, ITGB7, ITM2C, JAML, JUN, KLF4, KLF6, LAD1, LAIR2, LAMP2, LAMP3, LCK, LDHA, LDHB, LEF1, LGALS1, LGALS3, LGMN, LIMD2, LIPA, LMO4, LRP8, LRRK2, LTB, LTBP1, LUC7L3, LYN, LYZ, MAFB, MANF, MAP3K8, MAPKAPK2, MARCHF2, MATK, MBIP, MCOLN2, MEFV, MFAP2, MGP, MIF, MISP3, MPEG1, MS4A2, MS4A6A, MT-CYB, MT-ND3, MTMR4, MX1, MYH9, MYL9, MZB1, N4BP2, NAAA, NAF1, NANP, NAP1L1, NCALD, NCF1, NDUFC2, NEMF, NEXN, NFIL3, NFKBIA, NFKBIZ, NIPSNAP3A, NMUR1, NOLC1, NOTCH3, NPC2, NPM1, NR4A2, NRP1, NUCB2, NXF1, OAF, OAS1, OAS2, OGT, OPTN, ORMDL3, OSM, OXCT1, P2RY14, P2RY6, PABPC1, PAK1, PARP1, PDCD4, PDE4D, PDLIM1, PEBP1, PECAM1, PELI1, PHACTR1, PIK3IP1, PKIG, PLA2G7, PLAAT3, PLAC8, PLAUR, PLCD1, PLD4, PLEK, PLP2, PMAIP1, PNN, POLR1G, PPA1, PPIG, PPP1R14B, PPP1R3B, PRDX1, PRDX2, PRXL2A, PSAP, PSIP1, PTPN6, PTPRK, PVRIG, PYY, RAB23, RAB3IL1, RAD50, RALA, RALGDS, RAMP1, RAMP2, RASAL2, RASSF2, RBBP6, RBM25, RBM38, RBPJ, RCAN3, RETREG1, RGS1, RGS10, RGS2, RHEX, RHOB, RHOC, RHOH, RNF157, RPL10A, RPL17, RPL3, RPL5, RPS17, RPS18, RPS19, RPS6, RPS6KA5, RPSA, RRBP1, RUNX1, S100A10, S100A12, S100A4, S100A6, S100A8, S100A9, S100B, S100Z, S1PR1, SAMD9, SAP30BP, SCARB1, SDC1, SDC2, SDS, SELENBP1, SELENOP, SEPTIN1, SEPTIN11, SEPTIN6, SERINC5, SERPINB10, SERPINB6, SERPINB9, SERPINF1, SERPINI1, SETX, SGK1, SIT1, SKAP1, SKIL, SLAMF9, SLC15A4, SLC16A6, SLC1A5, SLC27A3, SLC2A6, SLC39A14, SLC3A2, SLC44A2, SLC46A2, SLC4A4, SLPI, SMAD3, SMARCAD1, SMC6, SMIM14, SNRPF, SNRPN, SNX9, SOD1, SOD2, SORBS3, SOX4, SPACA3, SPCS1, SPI1, SQLE, SRPRA, SSR1, SSR4, ST6GALNAC4, ST8SIA4, STAMBPL1, STAP1, STEAP4, STK17B, STMN1, SULF1, SYTL3, TAGLN2, TAMALIN, TBC1D10C, TCERG1, TCF4, TCF7, TENT5C, TFRC, TGM3, THBS1, THUMPD1, TIMM8A, TIMP1, TIPARP, TIPIN, TLR3, TLR9, TM2D2, TMEM109, TMEM134, TMEM80, TNF, TNFAIP3, TNFRSF1B, TNFSF13B, TP53I13, TPM2, TPM4, TPPP3, TRAT1, TRIM22, TRIM34, TSC22D3, TSPAN13, TSPAN33, TSTD1, TTC22, TTLL7, TUBA1A, TUBA4A, TUBB1, TXNIP, UBALD2, UBD, UBTD2, UCP2, UGCG, UPF3B, USP1, USP36, USP8, VCAN, VCL, VEGFB, VIM, VLDLR, VMP1, VNN2, VPREB1, WASF1, WASF3, WDFY4, WFDC12, WHAMM, XBP1, XCR1, XRCC5, YBX1, YBX3, ZAP70, ZDHHC9, ZFP36L1, ZFP36L2, ZMIZ1

Column: IMO2-2-e70034-s001.xlsx-S10-Unnamed_7
Genes (444): ABHD15, ABI1, ABI3, ABLIM1, ABRACL, ACTB, ACTG1, ACTR2, ACTR3, ADGRE5, AK3, AKAP9, ALAS2, ANGPTL4, ANKRD12, ANXA1, ANXA2, ANXA4, ANXA5, AOAH, AP1S2, APBB1IP, APLF, ARFGAP3, ARHGAP24, ARHGAP39, ARHGDIB, ARHGEF3, ARID4B, ARID5B, ARL6IP1, ARPC2, ARPC3, ARPC5, ATF3, ATP1A1, ATP2B1, ATP5F1A, ATP5F1B, ATP5MC1, ATP5MC3, ATP5MG, ATP5MJ, ATP5PO, ATRX, B2M, BACH2, BAZ1A, BBLN, BHLHE40, BHLHE41, BIN2, BLTP1, BTG2, C12orf57, C1orf162, C4BPB, CALM1, CALM3, CALR, CAMK2N1, CAP1, CAPG, CAPN2, CAVIN3, CBLB, CBR3, CCAR1, CCL18, CCL5, CCR5, CCR7, CD1A, CD2, CD24, CD27, CD3D, CD3E, CD4, CD5, CD53, CD59, CD6, CD69, CD72, CD84, CD8A, CD8B, CD9, CDC5L, CEBPD, CEBPZ, CFD, CLEC2B, CLEC2D, CMTM7, CNFN, CORO1A, COX17, COX5A, COXFA4, CRIM1, CRTAM, CST7, CTSC, CTSW, CUTA, CWF19L2, CX3CR1, CXCR4, CXXC5, CYTIP, DAPL1, DAPP1, DDIT3, DGKZ, DNASE2, DNPH1, DPY19L4, DUSP2, DUSP4, DUSP5, DYNLT3, EEA1, EEIG1, EIF3I, EIF3L, EIF4G3, EIF5A, EMP3, ETS1, EXOC1, F2R, FADS3, FAM185A, FAM3C, FBL, FBP1, FCER1A, FCER1G, FCGR2A, FGD2, FGL2, FKBP11, FKBP5, FOS, FOXP1, FYB1, FYN, GADD45B, GADD45G, GALNT6, GAPDH, GATA2, GATA3, GBP1, GCSAM, GHSR, GLUD1, GNG2, GNLY, GOLGA4, GOLGB1, GPR183, GSPT2, GZMH, GZMM, H1-3, HBA1, HBB, HBM, HCST, HES1, HINFP, HMGA1, HNRNPA1, HOPX, HSP90AB1, HSPE1, ID2, IDI1, IFI30, IFI44L, IFIT1, IKZF3, IL17RA, IL2RB, IL4R, IL6R, IL7R, IL9R, ING2, INSIG1, IRF1, ISCA1, ITGA5, ITGB1, ITGB2, ITM2C, JCHAIN, JMJD1C, JPT1, JUN, JUNB, KAT6B, KDM1B, KLF3, KLF6, KLF9, KLRG1, KLRK1, LAMTOR2, LARP7, LARS1, LCK, LCN2, LCP1, LCP2, LDHB, LDLRAP1, LEF1, LGALS1, LITAF, LIX1, LMO2, LMO4, LMTK2, LTB, LUC7L3, LYST, LYZ, MACF1, MAGED2, MAP3K8, MATK, MCUB, MEF2A, MGST3, MIDN, MLLT3, MMUT, MS4A1, MSL1, MT-CO1, MT-CYB, MT-ND6, MYC, MYH9, MZB1, N4BP2, NCALD, NCF4, NDFIP1, NDUFAB1, NDUFB5, NDUFB8, NDUFS7, NDUFV2, NEK6, NFIL3, NFKBIA, NICOL1, NKG7, NMUR1, NPM1, NPY, NR4A2, NSRP1, NUP153, OLA1, OSBPL8, OXCT1, PACSIN2, PARP1, PARP8, PDE4D, PECAM1, PELI1, PFN1, PHACTR1, PIKFYVE, PIM1, PLAAT3, PLAC8, PLEK, PLK3, PLP2, PLSCR3, PLXND1, PMAIP1, PMEPA1, POLD1, POLR1G, POU2AF1, POU2F1, PPA1, PPAN, PPIAL4A, PPP1R15A, PRDM1, PRDX1, PRDX2, PRDX5, PRDX6, PRF1, PRKCH, PRPF40A, PSMB4, PSME2, PTH1R, PTPN6, PTPRC, PTPRE, PTPRJ, PVRIG, RAB27A, RAB32, RALA, RAN, RANBP9, RAPGEF6, RASGRP1, RBBP6, RBM41, RCAN3, RCN2, RFC3, RGS1, RGS18, RGS2, RHEX, RIF1, RILPL2, RNF19A, RORA, RPIA, RPL4, RPS17, RWDD1, RYBP, S100A1, S100A10, S100A11, S100A4, S100A6, S100B, S1PR1, SAMHD1, SATB1, SCIMP, SEC11C, SELL, SEM1, SEPTIN6, SERPINB9, SERPINI1, SETX, SFMBT2, SGK1, SH3BP5, SHISA2, SIGIRR, SIT1, SKAP1, SKIL, SLC25A3, SLC4A7, SLK, SMAP1, SMC4, SNRK, SNRPE, SNX21, SNX3, SPAST, SPCS1, SPN, SPOP, SRGN, SRI, SSR4, SSRP1, ST3GAL1, ST6GALNAC4, ST8SIA4, STING1, STK17B, STMN1, SUB1, SYNE1, SYNE2, SYTL2, SYTL3, TAGAP, TAGLN2, TAOK3, TBL1X, TCEAL3, TCERG1, TCF7, TENT5C, TESC, TIMELESS, TIMM13, TIMP1, TIMP2, TLR8, TMEM163, TMSB10, TNFAIP3, TNFAIP8, TNFRSF1B, TOX, TP53INP1, TPI1, TPM3, TPPP3, TRAT1, TSC22D3, TUBB, TXN, TXNIP, UBASH3A, UBD, UCP2, UQCR11, UQCRC1, UQCRH, VIM, VMP1, VPREB3, YBX3, YWHAB, ZAP70, ZBTB11, ZBTB32, ZC3HAV1, ZDBF2, ZDHHC14, ZEB2, ZFP36L1, ZFP36L2, ZNF292, ZNF318
